Source: Rummagene, which extracts columns of genes from supplementary tables. Genes are given as human symbols even where the study used another organism, and not in the table's order.

Genes (8): COL11A1, COL1A1, COL24A1, COL2A1, COL3A1, COL5A1, COL5A2, COL5A3
Column: fonc-10-01488.nxml--Subtype
Caption: overview of the contribution of each fibrillar collagens in cancer progression is presented in **Table 2**  Influence of fibrillar collagen expression on cancer propertiesCOL1A1COL2A1COL3A1COL5A1COL5A2COL5A3COL11A1COL24A1

Paper: PMC7461916
